Gene lists read by software from the paper's tables and supplementary files (Rummagene). Names were converted to human gene symbols, whatever the organism studied; row order is not kept.

Genes (8): GCKR, CADM2, KLB, STPG2, ADH5, ADH1C, DNAJB14, ARID4A
Column: mp2017153x1.docx-1-Genes
Caption: Click here for additional data file

Genes (6): KLB, CADM2, GCKR, TSPAN5, ADH5, CTNNA2
Column: mp2017153x1.docx-2-Males_7
Caption: Click here for additional data file

Genes (41): SLC30A3, COBL, PDE4B, ACTR10, NRBP1, ZNF512, KANSL1, SPATA31H1, CDYL, SNX17, LHFPL2, PSMC3, LIPT1, NPC1, PPM1G, LRRTM4, GPN1, OTX2, ARL17B, CADM2, DRD2, SLC4A1AP, RMC1, IFT172, SSR1, CAAP1, KLB, ADH1C, EIF2B4, PSMA3, HPR, GCKR, GTF3C2, ARID4A, TRIM54, C4orf17, IGF2BP1, SCRIB, TMEM178B, LRRC37A, FNDC4
Column: mp2017153x1.docx-3-GENE
Caption: Click here for additional data file

Genes (10): RPL9, RFC1, UGDH, NRBP1, SNX17, KRTCAP3, FNDC4, CADM2, ATRAID, GCKR
Column: mp2017153x1.docx-4-eQTL_gene
Caption: Click here for additional data file

Genes (8): ADH5, STPG2, CADM2, GCKR, KLB, ADH1C, DIPK1C, DNAJB14
Column: mp2017153a.nxml--Genes
Caption: Genome-wide significant associations (P<5 × 10−8) were obtained for 14 loci after clump-based pruning (**Table 1**)  Fourteen loci reaching genome-wide significance for association with alcohol consumption in UKB after performing clump-based LD pruningADH1B/ADH1C—GCKRKLBADH5DNAJB14CADM2ADH1CSTPG2FAM69C

Paper: PMC5622124
